Gene lists read by software from the paper's tables and supplementary files (Rummagene). Names were converted to human gene symbols, whatever the organism studied; row order is not kept.

Genes (60): DCK, ERCC5, HLA-DOB, SDC4, NF2, NPM1, XRCC2, SOX10, BAP1, H2BC5, PDK1, MCL1, PNPLA3, DNMT3A, TSC2, TOP1, RRAGC, CD70, SYK, FGF19, MITF, ABCB1, AR, SETD2, FLCN, BCORL1, JAK1, PIK3CG, ATM, SLC22A16, GSK3B, H3C12, INHBA, RAF1, NUDT15, LATS1, PRDM1, PTEN, FUBP1, PARP1, EWSR1, CBFB, CDK6, CYP17A1, IDH2, RAC1, AKT1, KEL, BTG1, MST1, FANCE, GLI1, VTCN1, EGFR, CHD4, SMAD4, STAG2, EPHA7, HLA-DRB4, CSF3R
Column: Table1.xlsx-Sheet1-Unnamed_1

Genes (61): ATR, FYN, HLA-DRB5, MST1R, PRDM14, TET1, PARP2, CD74, CBL, NFE2L2, PDPK1, TAF1, CHEK1, CDK8, BARD1, PTP4A1, MKNK1, JAK2, CYP19A1, NUF2, EZH1, HLA-DPA1, RANBP2, RRAS, GNA11, SLC31A1, GSTM1, BCR, YAP1, MDC1, SDHA, NQO1, TOP2A, ARAF, KIT, LATS2, INPP4A, EIF1AX, SMARCA4, FGF23, RHEB, SOX17, CTCF, FANCF, EPHB1, DCUN1D1, STAT3, H3C1, ERF, IFNGR1, PNRC1, RAC2, BTG2, ABCC2, TSHR, PIK3R1, FLI1, H3C14, AKT2, MYCN, DNMT3B
Column: Table1.xlsx-Sheet1-Unnamed_2

Genes (63): MTAP, CD79A, SLC34A2, STAT4, TYMS, SMARCB1, PARP3, TET2, PREX2, CTLA4, BIRC3, FLT1, MYD88, JAK3, PGR, SOX2, HNF1A, RARA, SF3B1, GNA13, GSTP1, SDHAF2, NFKBIA, MLH1, CBR3, H3C2, H3C13, FGF3, ABCG2, TAP1, RRAS2, CDKN1A, LMO1, MAP2K4, EZH2, BTK, EIF4A2, POLD1, FANCG, YES1, IGF1, HLA-DPB1, ATRX, ERG, RHOA, KLF4, RAD21, AKT3, ARFRP1, GABRA6, PTPN11, CYP2B6, NUP93, DOT1L, MDM2, BBC3, INPP4B, DDR1, PIK3R2, TP53, NRAS, CHEK2, EPHB4
Column: Table1.xlsx-Sheet1-Unnamed_3

Genes (63): SLCO1B1, ERRFI1, GSTT1, MAP3K1, SDHB, AURKA, MYOD1, JUN, PIK3R3, STAT5A, CHST3, BCL10, INPPL1, CCND1, DDR2, SGK1, FANCL, IGF1R, KLHL6, TYRO3, PTPRD, CYP2C8, RASA1, PAX5, TGFBR1, NKX2-1, HLA-DQA1, MDM4, H3-4, NRG1, EIF4E, RRM1, CTNNA1, FLT3, TP53BP1, SOX9, FGF4, TAP2, ZBTB2, NUTM1, RAD50, CD79B, MPL, CDKN1B, DPYD, MTHFR, ERBB2, HOXB13, PRKAR1A, SMARCD1, PHOX2B, ABL1, LRP1B, GALNT14, H3C3, CCN6, EZR, GNAQ, ALK, BLM, ARID1A, POLE, RICTOR
Column: Table1.xlsx-Sheet1-Unnamed_4

Genes (60): U2AF1, MED12, ERBB3, DDX3X, TGFBR2, FLT4, GNAS, BCL2, PBRM1, H3C4, HLA-A, SDHC, LTK, MAP3K13, GATA1, CCND2, RAD51, INSR, CDKN2A, ALOX12B, ZFHX3, ABL2, CIC, SPEN, TP63, CDA, WT1, NSD1, RSPO2, P2RY8, NBN, ESR1, CTNNB1, ELF3, RIT1, DROSHA, NKX3-1, PIK3C2B, SMO, SH2B3, H3-3A, C8orf34, HLA-DQA2, SLCO1B3, PPARG, PIM1, FGF6, RB1, MTOR, STAT5B, HRAS, CYP2D6, AURKB, BMPR1A, PRKCI, PTPRO, ARID1B, FAS, TBX3, IGF2
Column: Table1.xlsx-Sheet1-Unnamed_5

Genes (61): CUL3, KMT2B, CCND3, KDM5A, MSH2, NCF4, SPOP, PTPRS, HLA-DQB1, FGFR1, PLCG2, TPMT, CYP2E1, WWTR1, RNF43, PPM1D, GATA2, HSD3B1, ERBB4, NOS3, TIPARP, ACTG1, STK11, CALR, HLA-B, LYN, FOXA1, RTEL1, SMYD3, ZNF148, PIK3C2G, AXIN1, NT5C2, IRF2, TENT5C, SDHD, H3C6, SLIT1, CDC42, RBM10, MEF2B, EP300, H3-3B, CREBBP, UGT1A1, RAD51B, MTR, PRKD1, SH2D1A, DHFR, CDKN2B, IKBKE, ARID2, BRAF, ESR2, AMELX, DUSP4, FAT1, MAP3K14, PAK1, BCL2L1
Column: Table1.xlsx-Sheet1-Unnamed_6

Genes (61): ZNF217, CCNE1, ACVR1, MAPK1, CUL4A, BRCA1, KDM5C, ARID5B, HSP90AA1, CRKL, RUNX1, TMEM127, IRF4, NOTCH1, DYNC2H1, PIK3C3, XIAP, H3-5, TRAF2, PTPRT, NCOA3, PLK2, PAK3, IKZF1, NTHL1, H3C7, SHOC2, HLA-C, CYP3A4, AMELY, ROS1, MSH3, RECQL, UMPS, BCL2L11, WHR1, MTRR, ETV1, CDKN2C, FGFR2, TCF3, SPRED1, LZTR1, GATA3, AXIN2, DICER1, SEMA3C, HLA-DQB2, ERCC1, FBXW7, EPAS1, FOXL2, PRKDC, RAD51C, MEN1, PPP2R1A, SLIT2, SNCAIP, GPS2, CDC73, CARD11
Column: Table1.xlsx-Sheet1-Unnamed_7

Genes (61): MAF, NOTCH2, GREM1, PMAIP1, SLX4, ERCC2, IL10, H3C8, FANCA, FGFR3, HDAC1, HLA-DMA, CEBPA, MUTYH, PDGFB, BRCA2, E2F3, SPTA1, TCF7L2, KDM6A, MAPK3, RECQL4, RPS6KA4, PPP2R2A, FGF10, PYGL, SHQ1, IRS1, NTRK1, ASXL1, EPCAM, ETV4, TMPRSS2, XPC, AXL, NCOR1, SOCS1, GATA4, FOXO1, PIK3CA, SESN1, CARM1, CRLF2, ZNF703, CD22, TRAF7, ACVR1B, CYP3A5, MERTK, RAD51D, PRSS1, CXCL12, UPF1, BCL2L2, HLA-DRA, ICOSLG, MSH6, DIS3, CDH1, STK40, RUNX1T1
Column: Table1.xlsx-Sheet1-Unnamed_8

Genes (62): KNSTRN, ANKRD11, REL, FGF12, BRD4, RPS6KB2, HLA-DRB1, ASXL2, MET, EED, PPP4R2, ERCC3, DNAJB1, ETV5, NEGR1, H3C10, PRSS8, TEK, GATA6, CASP7, VEGFA, HGF, FOXP1, QKI, KDR, MAPKAP1, CYSLTR2, TNFAIP3, MSI1, NTRK2, SRC, IRS2, CXCR4, RAD52, EPHA3, SUFU, IL7R, CSDE1, B2M, CDK12, FGFR4, PDGFRA, HLA-DMB, XPO1, SLC10A2, RXRA, SOD2, CENPA, ID3, NOTCH3, ACYP2, FANCC, TRRAP, MYB, PALB2, SMAD2, PMS1, PIK3CB, BCL6, SESN2, MAGI2, GRIN2A
Column: Table1.xlsx-Sheet1-Unnamed_9

Genes (60): DNMT1, TSC1, RET, SRSF2, SESN3, CASP8, VHL, MALT1, APC, FGF14, H3C11, SUZ12, PDGFRB, IDH1, MYC, RAB35, PMS2, BRIP1, ATIC, INHA, FRS2, CSF1R, EPHA5, ETV6, FH, KRAS, BCOR, CDK4, HLA-DRB3, NOTCH4, TNFRSF14, KEAP1, PTCH1, CHD2, RYBP, RAD54L, XRCC1, BABAM1, CD276, PPP6C, MGA, FANCD2, H1-2, RPTOR, SMAD3, AGO2, ERCC4, NF1, PIK3CD, SOS1, DAXX, CYLD, EGFL7, GRM3, NTRK3, HLA-DOA, ITPA, SLC22A12, MSI2, MAX
Column: Table1.xlsx-Sheet1-Unnamed_10

Paper: PMC12660100
